Paper: PMC6348203
Source: Rummagene, which extracts columns of genes from supplementary tables. Genes are given as human symbols even where the study used another organism, and not in the table's order.

Column: mmc6.xlsx-Sheet1-DNA_oligonucleotides_used_in_this_study_Sequences_are_given_in_5_to_3_direction
Caption: Table S5. Primer Sequences Used in This Study, Related to Figure 1, 2, 3, and 5Primer sequences are given in 5′ to 3′ direction
Genes (22): ANGPT2, ANGPTL4, ARHGAP24, CCL2, FOXC2, GJA5, HMOX1, PCK1, PDGFA, PDGFB, PGF, PTGS2, RPL13, RPL7, RUNX1, SERPINE1, SNAI1, SNAI2, SRF, TGFB2, TNFRSF12A, VEGFA
